Paper: PMC6732301
Source: Rummagene, which extracts columns of genes from supplementary tables. Genes are given as human symbols even where the study used another organism, and not in the table's order.

Column: MGG3-7-e926-s001.xlsx-gene_list-ABAT
Caption: collected and followed up to February 2019. Mutations in other genes listed in Table **S1**  Click here for additional data file
Genes (533): KCNQ1 NRXN1 GNE APOL2 VRK2 SOBP KMT2D PIGA SMPD1 ALG9 VPS13A ZEB2 FH EMX2 HEXA NHS CASR CACNG2 ARHGEF9 MAPK10 SMC1A NDE1 D2HGDH RBFOX1 CHRNA5 HEXB EIF2B4 BCS1L DNAJC6 PNKD CLCNKA PAFAH1B1 GATM CDH9 PIGV CHD2 GPHN RBFOX2 POLG SLC17A5 NDUFA2 GPC3 ACTB OPA1 HLA-DQB1 TMEM216 ADGRV1 ZFYVE26 ETFDH GABRD OPHN1 SETBP1 FKTN ROGDI INS GALC BSN CSTB ATRX ATN1 HNRNPU RANBP2 EPM2A MOCS3 HP LIG4 ASAH1 PEX19 ETFA DGKD GLUD1 ATPAF2 SNRPN HTR2A DAO CPT2 BTD SHOC2 POMGNT1 HNRNPH1 CASK DRD2 ZNF41 ALDH5A1 ARHGEF15 HPD SPTAN1 LAMA2 NDUFA11 COX15 KCTD7 BANK1 RYR1 MAN1B1 DHCR7 GLDC XK CLCNKB SYN2 CTNNA3 PAK3 ACOX1 GNPTAB AMER1 TSEN54 NDUFS1 SCO2 ME2 ARG1 SPAST GLRB NDUFS3 SURF1 FGD1 NDUFAF4 SLC35A1 MTR DCX COG8 MPDU1 PEX3 COQ2 COQ8A TSEN2 SDHA FGFR3 IDH2 POMT2 PANK2 CDH13 PHF6 AMACR PEX2 PLP1 DRD3 MAGT1 BCKDHB PTCH1 MOGS HYAL1 RBFOX3 NPC1 MCOLN1 PTPN11 AGA MTRR FOXRED1 CHRNA7 MDGA2 PLCB1 SYN1 CYP2R1 GLB1 APTX MED12 CTSD NPC2 GLUL ARSL KIF11 GRIN2A CYP2U1 COG4 AFG3L2 DIAPH3 SLC25A22 ARX CPS1 QDPR TSC2 ZDHHC15 GABRB3 TCF4 SLC20A2 DOCK6 KIF1A GNPTG IER3IP1 TSC1 PEX10 COMT NDUFAF1 PRODH PNPO PEX1 MCCC2 TMEM165 MPI NDUFS6 B4GALT1 HGSNAT EIF2B1 ECM1 SAMHD1 DBT KCNJ11 SZT2 PRICKLE1 PNKP GABRA6 AKT1 KCNQ2 IDS SLC6A8 PEX26 MBD5 IDUA ABCC2 COG5 TUSC3 PUS1 BCKDK PGK1 MMACHC TPP1 MTOR DEPDC5 GRIA3 PCDH19 EFHC1 NDUFV1 CLN5 GCSH PEX14 NID2 PLA2G6 ALG13 PROC PSAT1 FOXP2 SRPX2 AMT LMX1B HSD17B10 DLD SCN2A SGSH ARHGAP31 DPAGT1 GAMT TREX1 TREM2 PHGDH WDR45 SLC26A4 KDM5C EIF2B2 COQ9 ALG1 NEU1 PEX16 ATP1A2 SIX3 NF1 ATIC RELN DOCK7 KCNH5 GABRG2 TSEN34 SLC9A6 DDOST COX6B1 PIGL PSAP PTPN22 EPHB2 RAF1 EIF2B3 VPS13B ERLIN2 TBP PPOX SCN9A CC2D2A ASPA NOTCH3 INPP5E SLC25A15 EHMT1 EIF2B5 COG6 CHRNB2 STRADA PGM1 ALDH7A1 RNASEH2A CHRNA4 NDN RPIA PEX6 CLCN4 NDUFAF3 FLNA SLC25A19 PQBP1 PEX13 TUBA1A SLC35C1 ARL13B SGCE GALNS GBA1 KCNJ1 ALDH4A1 OFD1 DAOA COG7 MPC1 IFNG ST3GAL5 PEX5 ATP6AP2 NRAS ADGRG1 SLC13A5 FUCA1 GNS SUMF1 DHFR DNM1 ATP5F1A FOLR1 L2HGDH MAP2K1 DPYD HAX1 SNIP1 GABRB2 SLC2A1 CHI3L1 NUBPL RNASEH2B STXBP1 KRAS UBE3A SYP CNTNAP2 GOSR2 NEDD4L SLC1A3 NHLRC1 RARS2 SLC16A2 COL4A1 C4A PDSS1 NDUFB3 COX14 ELP4 SCARB2 KCNA1 DPM1 SLC35A2 CHRNA2 FOXG1 MECP2 SHH FADD PCNT GRIN1 TRPM6 MAGI2 SOS1 ACY1 POMT1 DISC1 CEP290 MOCS2 PMM2 TACO1 SCN1B HSD17B4 HTT NR3C1 PAH GCK VRK1 BCKDHA SCN8A CLCN2 PRRT2 SMS CLN3 GRIN2B LGR4 ALG11 FASTKD2 PC DMPK ARSA ATP2A2 APP ATP13A4 SHANK3 SUCLA2 DNAJC5 DTNBP1 TMEM70 ARSB BOLA3 CHRNA3 PDSS2 ACADSB TMEM67 HNF1B MEF2C COG1 LARGE1 ADSL CACNA1H DDC CEP152 ABCC8 EVC TBC1D24 MANBA IQSEC2 PDHA1 IL6 ALG6 MFSD8 HLA-DQA1 RYR3 NDUFS8 NDUFA1 PDHX RTN4R SLC9A9 DOLK ATP1A3 APOL4 CACNA1A NTNG1 MOCS1 EBP FASN CUL4B SPTLC2 NPHP1 SCN1A CTSA SYNGAP1 CDKL5 CACNB4 SERPINI1 GCDH NDUFS7 NDUFS4 PEX12 RAB3GAP1 GABBR2 CLN6 CYB5R3 MAP2K2 NGLY1 ALG12 TNK2 KCNT1 MLC1 ALG2 HDAC4 COA5 GLRA1 CTSF KRIT1 MGAT2 HRAS HFE KCNJ10 SYNJ1 MCPH1 ALG8 DPM3 CNTN5 NDUFAF2 DNASE1 LGI1 SLC46A1 EPB41L1 TBX1 RFT1 BRAF CPT1A SCN4A GYS1 SRD5A3 NAGLU MR1 LIAS ERBB4 ETFB KCNQ3 CLN8 NDUFAF5 PPT1 SLC19A3 RPGRIP1L ALG3 GUSB RNASEH2C LRPPRC GFAP PAX6 NDUFV2 KCNB1 FKRP TUBGCP6 FCGR2B NDUFS2 SUOX DBH GABRA1 EEF1A2 ST3GAL2 ATXN10 MAGI1 KCNMA1 TYROBP MTHFR CPA6 MTRFR FGF8 PEX7 STS ADK RAB39B GSS COL18A1 AHI1 PRICKLE2 ATP7A LBR
